Gene lists read by software from the paper's tables and supplementary files (Rummagene). Names were converted to human gene symbols, whatever the organism studied; row order is not kept.

Genes (25): IL6 IL4 CXCL9 TLR7 IRF1 CXCL10 STAT1 MX1 CXCR3 IRF2 SOCS3 CCL5 CCL13 IFI35 OAS1 TLR3 IRF7 STAT3 CXCL8 STAT2 EIF2AK2 ISG20 ISG15 CXCL11 SOCS5
Column: mmc2.doc-0-Gene_symbol
Caption: Supplementary Table 4Natural history of ferrets, infected with 103 TCID of SARS-CoV (adapted from Chu et al, Virology, Vol. 374, 2008)

Genes (20): IRF1 IFI35 MX1 SOCS1 EIF2AK2 STAT1 OAS1 JAK2 IFI44 IFI44L PIAS1 PSMB8 RSAD2 USP18 ISG15 IFIT1 OAS2 IFNGR1 JAK1 OASL
Column: mmc2.doc-1-Symbol
Caption: Supplementary Table 4Natural history of ferrets, infected with 103 TCID of SARS-CoV (adapted from Chu et al, Virology, Vol. 374, 2008)

Genes (26): CCND3 CCL14 SMAD2 CCL19 CCL17 CCR3 CCR9 CCL25 CXCL12 CASP7 CCL4 ENDOD1 TNFSF10 CCNE1 BAX CCL2 CCR7 CCNA1 CXCL14 CASP8 CXCR4 SMAD4 CXCR3 CASP6 CDK7 CASP3
Column: mmc2.doc-2-Symbol
Caption: Supplementary Table 4Natural history of ferrets, infected with 103 TCID of SARS-CoV (adapted from Chu et al, Virology, Vol. 374, 2008)

Genes (30): ARPC5 AXIN2 PTPRC CSNK1A1 PDHB PGM1 CXCR4 LEF1 DNM1L ARPC1A FCGR1A ITGA4 LYN APC PDHA1 ARPC1B ACSS1 ITGB2 TCF7 LDHA LDHB SYK ITGB1 LDHC SMAD2 CFL2 ACSS2 CTNNB1 CSNK1E SMAD4
Column: mmc2.doc-3-Symbol
Caption: Supplementary Table 4Natural history of ferrets, infected with 103 TCID of SARS-CoV (adapted from Chu et al, Virology, Vol. 374, 2008)

Paper: PMC7111932
